Paper: PMC6281628
Gene lists read by software from the paper's tables and supplementary files (Rummagene). Names were converted to human gene symbols, whatever the organism studied; row order is not kept.

Column: 41598_2018_36187_MOESM1_ESM.docx-1-Chromosome
Caption: total, 89 haplotypes were identified, with 48 biallelic and 41 triallelic types (Supplementary Table **S1**)  Supplementary Tables and Figures
Genes (7): C2, C3, C4A, C5, C6, C7, C9
